Paper: PMC10895290
Source: Rummagene, which extracts columns of genes from supplementary tables. Genes are given as human symbols even where the study used another organism, and not in the table's order.

Column: zgfazz-27-1-56.nxml-表_1-Specificity
Genes (14): IL7R NCAM1 CD27 ENTPD1 CCR7 SELL CD69 ITGAE CD4 CD8A CCR8 CD19 PTPRC CD38
